Paper: PMC6681657
Gene lists read by software from the paper's tables and supplementary files (Rummagene). Names were converted to human gene symbols, whatever the organism studied; row order is not kept.

Column: v1.xml-Table_2-Gene
Genes (7): SRSF2, ASXL1, JAK2, TET2, TP53, SF3B1, DNMT3A
